Paper: PMC5717260
Source: Rummagene, which extracts columns of genes from supplementary tables. Genes are given as human symbols even where the study used another organism, and not in the table's order.

Column: 41467_2017_2160_MOESM6_ESM.xlsx-DRUG_RESPNSE_CATEGORY-CATEGORY
Caption: we define the drug-targeted node as “critical target” for the particular network subtype (Fig. **3**)  Supplementary Data 3
Genes (8): C12orf57, C2, C3, C4A, C5, C6, C7, C9
